Paper: PMC8127720
Gene lists read by software from the paper's tables and supplementary files (Rummagene). Names were converted to human gene symbols, whatever the organism studied; row order is not kept.

Column: EVA-14-1263-s007.csv--Annotations_from_Homo_Sapien
Caption: including the y‐intercept. The CpG sites are referenced to the array probe names (Table **S5**)  Table S5  Click here for additional data file
Genes (16): POU4F2 ARID1B SPEG S1PR3 NOG ANKS1B PTPRD RARB PCDH9 UNC5D PROX1 ARHGAP15 ZNF521 CYFIP2 KALRN XPO7

Column: EVA-14-1263-s007.csv--Annotations_from_Beluga
Caption: including the y‐intercept. The CpG sites are referenced to the array probe names (Table **S5**)  Table S5  Click here for additional data file
Genes (14): POU4F2 ANKS1B UNC5D RARB SPEG ARID1B ZNF521 PTPRD CYFIP2 ARHGAP15 XPO7 PROX1 PCDH9 KALRN
